Source: Rummagene, which extracts columns of genes from supplementary tables. Genes are given as human symbols even where the study used another organism, and not in the table's order.

Genes (29): RXFP4 NOB1 SEC13 HAPSTR1 NAE1 ENY2 UBA3 CDK11B PRSS38 MED30 CMTM7 ZNF75D CDC73 CWC15 UNC45B NHP2 SUN5 SEC16B YTHDC1 KCNT2 HNRNPR PWP2 ZMYM3 RNPC3 URGCP MTOR CADM4 RCC2 RCVRN
Column: 13059_2014_499_MOESM2_ESM.xls-Analyzed_genes-Unnamed_3

Genes (84): GNA11 PRKCZ EMP2 PHLPP1 RAB20 TPO UBE3A CDKL5 ADORA1 ASCC3 DENND2D RCVRN SLC8A2 LIPG RAI1 GPR158 CADPS2 GNAQ EBF2 CSNK1D RORB SEC16B PER2 HNRNPR NOS1 HCRTR2 PTGER3 TPH2 PATJ ATF6 RORA OMA1 CSNK1E RCC2 SH3GL2 ABL1 FYN BMAL2 CDK6 CLOCK PRKG1 ANTXR1 MARCHF4 HOMER3 DHCR7 TRPC7 CMTM7 JAZF1 SLC2A1 FGF10 SLC24A3 NOX3 RAX NRXN1 TBC1D9 CRY2 FHIT KCNMA1 WDR86 BCR PLCB4 ENG MPG SHANK3 PWP2 SCHIP1 PRKG2 CTDP1 TNC NCAM1 NXPE4 BTBD9 MECP2 APP SCARA3 HCFC1 NPAS2 PRKCA KCNB2 PFKP GRM5 MMP3 WNT2 HDAC4
Column: 13059_2014_499_MOESM2_ESM.xls-Significant_SNPs_and_phenotypes-Unnamed_1

Paper: PMC4237747
